Paper: PMC9481620
Gene lists read by software from the paper's tables and supplementary files (Rummagene). Names were converted to human gene symbols, whatever the organism studied; row order is not kept.

Column: 41598_2022_Article_19903.nxml--Gene_symbol
Caption: reverse transcription (RT)-PCR was performed using primers specific to the genes of interest (Table **1**)  Primers used for quantitative RT-PCRIL-6TNFαCXCL1CXCL2CXCR2CCL2KIM-1IL-18NGALGAPDH
Genes (9): CCL2, CXCL1, CXCL2, CXCR2, GAPDH, HAVCR1, IL18, IL6, LCN2
